Source: Rummagene, which extracts columns of genes from supplementary tables. Genes are given as human symbols even where the study used another organism, and not in the table's order.

Genes (9): ATP5PF, F10, F11, F2, F3, F5, F7, F8, F9
Column: fnut-10-1244571.nxml--Formulations
Caption: mg/100 g for phytate and from 8.35 to 23.1 mg/100 g for tannin level (**Table 8**)  Anti-nutrient contents and phytate/minerals molar ratio of the formulated composite complementary floursDTFF1F2F3F4F5F6F7F8F9F10F11AverageControl

Paper: PMC10598669
